Paper: PMC7336235
Gene lists read by software from the paper's tables and supplementary files (Rummagene). Names were converted to human gene symbols, whatever the organism studied; row order is not kept.

Column: ECAM2020-4062813.nxml--Target
Caption: The ADME parameters of candidate components obtained from TCMSP are shown in **Table 1**  Information of potential targets from characteristic high-content bioactive components group of Fructus Gardeniae from Jiangxi province in ChinaMX2 : AA81X2 : AA81microtubule-associated protein tauPRKCGPRKCBPRKCAPRKCQPRKCDHIF1AEPAS1BCL2L1BCL2BCL2L2OPRM1OPRD1OPRK1OPRL1Microtubule-associated protein tauPTPN2PTPN1TDP1SLC6A2SLC6A3F2TRPV1TRPV4TRPV2DRD1DRD5MLNRGHSRDRD2GLRA1GLRA2GLRA3GLRBGLRA4HSD11B1HSD11B1L
Genes (34): OPRM1, MLNR, PRKCG, HSD11B1, OPRL1, PRKCA, GLRA2, SLC6A3, OPRD1, HSD11B1L, BCL2L1, PRKCB, BCL2, TDP1, TRPV2, DRD5, PTPN2, DRD2, GLRB, GHSR, EPAS1, PTPN1, DRD1, BCL2L2, TRPV1, F2, SLC6A2, GLRA3, PRKCQ, TRPV4, HIF1A, GLRA1, OPRK1, PRKCD
